Paper: PMC8194315
Gene lists read by software from the paper's tables and supplementary files (Rummagene). Names were converted to human gene symbols, whatever the organism studied; row order is not kept.

Column: Table_2.XLSX-Shared_windows-Unnamed_1
Caption: 1967 windows were differentially methylated in the stress period compared with the recovery period (**Supplementary Table 2**)  Differentially methylated regions and genes between challenge and recovery period in Angus and Nellore breeds (q value = 0.05). Sheet 1: shared regions between Angus and Nellore. Sheet 2: Angus unique regions. Sheet 3: Nellore unique regions  Click here for additional data file
Genes (89): CFAP61, C1QTNF6, GDNF, RALGAPA2, XPR1, STK11IP, ELAPOR2, MACROD1, CAD, EPHA2, TIMELESS, PNOC, NRG1, MEF2D, FAM131C, DBP, CH25H, EFCAB6, WNK2, ERI3, SNRNP200, DDX23, RABIF, TENM4, MARK2, SEC14L5, RANBP10, SUGP1, RNF26, HPS1, PIGZ, MRPL40, STYXL1, ACVR2B, NR2E1, ATF6B, KCTD10, TRIO, PHF19, GTPBP1, SULT2B1, FBXL13, CACNA1G, HDAC4, RUNX1, KRT72, SIGIRR, WNT5A, HSD17B14, IHH, ADD1, WWOX, CAPZB, FKBP10, FMO2, INPP5E, EIF2AK1, FARSA, UBN1, CCL5, LZTR1, GAS6, TULP2, GTF2IRD1, FGFR2, GRIA1, CSNK1D, MTFMT, DLG5, KDM4B, LDAF1, ZNF133, PPARD, PANK4, RAB27B, UBTD1, RMDN3, GRM4, PRR14L, AGAP3, ISCA2, DKKL1, FBLN2, ATG16L2, B4GALT2, F9, MAPK8IP3, GJB3, CACNA1C

Column: Table_2.XLSX-Angus_windows-Unnamed_1
Genes (327): IGF2R, GNA15, ATP1A3, DRC10, AP2A2, KAT2B, GSG1L, SLC6A6, MLH1, KRT85, SCARB1, MATN2, EML1, CSK, CCDC85A, DRD3, BLTP3A, FMNL2, PLPP3, ITPRIPL2, ATP13A1, TGFB3, CTNNA1, NEK7, ERBB3, ASTE1, KCND3, UNC45A, GRIP2, OSBP2, ABLIM2, PDZRN3, MPPED2, L3MBTL2, EVC2, UBAC1, E2F1, GATB, EPN2, TOM1L2, SEC63, SNRPA, EPHA1, POR, ELAPOR2, COL5A1, PACRG, ME3, ELAC2, SRC, VWA5B1, LAMA1, TRAPPC5, HS3ST3A1, DLK1, FNIP2, CLIC5, PIGF, PHLDB1, CERK, EVI5L, HLTF, MACROD1, EFCAB6, USP13, RGMA, NKX2-5, IP6K3, DTX4, TRMT1, RUNX3, NFATC1, IL1R1, MED27, CELF2, ERF, BCR, DYNLT1, CLCN2, MAP3K14, COL16A1, MLLT6, CHKA, NDRG1, ITFG1, EXOC3, UBXN6, ZFAND3, ZSWIM9, IGSF21, ADCK1, LHFPL1, MAP4K2, CGN, CDK17, CSNK1G1, HUNK, ABCA12, ZNF532, TBC1D22A, ERI3, LCT, HERC2, WWC1, LBH, DUOX1, SETD1A, YIF1B, EPHA2, INSC, SLC71A2, RNF157, RHEB, PARP11, STUM, GADD45A, COL20A1, LMX1A, PSD4, CCR4, CRB1, APBB1IP, EFTUD2, DLGAP4, NDE1, GAS7, ACIN1, PHACTR1, NPFF, CDH10, TBCD, OPTN, CPT1A, GRIN2B, GLDN, LIG1, HTRA1, PARN, KCNMA1, TNRC18, CAPN5, KCND2, WDR1, POLA2, MMD2, PTBP1, TCF4, LONRF2, PIGG, SLC45A1, ABCA13, RBFOX1, KANSL2, PDE4DIP, THOC3, SLC25A37, ATP11A, KIF1C, STX8, INSYN2A, ATG7, CALD1, PSAP, WWC2, CSAD, CIB4, DNM2, TRANK1, PTTG1IP, TMEM94, NFATC2, GALNT9, IFT88, NRP2, SOX10, SLC43A2, PCBP3, MELK, KHNYN, ACAD11, NBEA, DCP1B, MAP2K1, HADH, PLCXD3, CCDC158, PHKA1, CC2D1A, TRPV6, EBF3, PNMA2, TWIST2, FARS2, MAN1C1, RECK, MOB3B, EPB41L4B, ZNF594, TYROBP, GRHL2, BCL2, SEC14L5, TMED3, NFIA, MGLL, SLC60A1, PROM1, MYBPC2, ARHGAP35, MAP2K4, B4GALT1, TMEM266, TUBB1, NAA25, POLR3B, REXO1, CRTC1, CFAP77, DHX34, PTPRO, MLXIP, XPO4, ANAPC5, HEG1, PGM1, LRRC30, MINK1, TXNRD1, RPRD1B, KIAA0586, FLYWCH2, IHO1, PNPLA7, STAC, ZNF423, NR2C2, FAM178B, DAGLB, EVL, ACOX2, TDRD9, TBC1D14, ZNF827, GGCX, CRYL1, SLC11A1, PAX7, CTNNA3, UBN2, DNAH17, TTYH2, TBXA2R, DMTN, IMPDH1, LRP5, ACVR1B, MAD1L1, NLRX1, PID1, ZFAND1, SMC1B, FBXL19, PTK2B, GALNT17, AGPAT4, SEPTIN14, CTIF, ARHGAP25, FHAD1, ANKRD29, CHMP6, CRYBG2, BPI, PAPSS2, ETS1, TRAPPC9, KIRREL1, TEKT5, GRK3, PARVB, NRP1, KLHL31, EXT2, POLN, CAMTA2, WDFY4, WWOX, HDAC4, SMG6, WNK2, SIL1, CTNNBL1, SCUBE1, PPARA, SIRT7, EZR, ACADL, HIP1R, TTC7B, SERPINE1, GRAMD1B, DXO, SERGEF, ZNF692, MYH9, EVX1, PPP1R10, MIPEP, CLPTM1, PERM1, SYNE2, ERGIC1, TECPR2, ONECUT1, RNF43, LRRC27, PTBP3, PNMA1, RERE, MTNR1A, TMC4, SLC25A21, LIMK2, RAP1GAP, KLHL40, LRP1, MYO1E

Column: Table_2.XLSX-Nellore_windows-Unnamed_1
Genes (331): B4GALNT3, SLC37A1, TMEM178A, DENND1A, ADCY5, CHRDL2, EEFSEC, TBC1D9B, ADAM15, CDHR1, FBXO24, NT5C2, APIP, PTCH2, EVC, NFIX, ERBB3, RNF43, ETS1, TRAPPC9, DDX31, MYL4, USP7, ABCB4, PDE5A, CARD11, FADS1, MPRIP, NMT2, MACIR, ENPP6, ST7, NFIA, FBN2, TAC3, RUNX1, TBC1D22A, CCDC85C, JAZF1, VWF, MAN2A2, NTNG1, BCKDK, STARD13, SERGEF, CAPZA1, ANKRD33B, SNX18, AKNA, PTPN18, PITPNM2, CD82, STX6, NUTF2, MMRN2, GATB, THSD7B, SBNO2, PPP2R5D, DGKD, TRIO, ANK3, DUSP8, BRD1, NLRP8, KIAA1614, NFYC, TGFB1I1, KIF16B, CIMIP5, FRMPD2, SLCO2B1, ARHGEF39, CLYBL, FAM53B, SEPTIN11, CTNNBIP1, NFATC1, SPTAN1, TMEM80, STXBP6, SUPT6H, GNAT1, GALNT17, TNIK, CCDC136, KBTBD12, TM4SF5, KLHL2, SRPK2, SFXN5, APBA1, PAXIP1, F2RL3, UTRN, PLXNA4, RBM20, GPR142, ADAM11, NTN1, PKMYT1, ZIC4, COPB2, GRM4, MYH9, NAPB, SDHAF4, NLE1, NPAS1, SND1, MYBPC3, EEPD1, PTTG1IP, CHADL, GTF2I, RBSN, PTPRO, KAT2B, COL22A1, AIMP2, CACNB3, CHST11, PPL, UBTD1, SLC3A2, TTC7A, NELFA, MTERF2, PDZRN3, RERE, KDM4B, VPS26C, CRYBB1, ARHGEF1, CRY2, NUMA1, NPNT, GGCX, CLASRP, TCF3, RANBP9, RPTOR, PIP4K2A, SSTR2, PAQR4, TBL1Y, MYH11, TRMT11, CLPB, SIPA1L1, SEPTIN1, CCDC88B, CSMD1, TSPAN18, PCMTD1, ZMYND8, KCNMA1, CA6, BIN2, FARP1, NSD2, WDR25, CSMD2, HMCN2, THAP4, KMT2C, EVC2, SPTBN5, KCNN3, LAMB3, LMNTD2, MALSU1, COL6A1, BEGAIN, DMRT3, ZBTB7C, KRT3, SERPINB9, PPP1R14C, RAPGEF1, LRRC75A, FRMD8, COQ8A, SLC24A3, NKD1, KCTD1, SMG6, DPAGT1, AFDN, DOCK1, PCBP3, CACNA1C, ADAMTS20, TRAF1, LHFPL3, TMEM160, TSSK1B, POLN, MYL3, SERPINE1, GSDMA, CNMD, ADD1, HSPA12A, CTTN, TANC2, CUL9, NDUFS2, JARID2, LAMC2, SLIT3, GLTP, LTF, RECK, NECTIN1, DAZAP1, POR, ASAP1, LMF1, CYP4F22, CCDC92, DLG4, CTIF, TMEM198, NT5DC2, DOK6, MAP3K1, WWOX, PAN3, PRKN, MED13L, SERINC5, ELP6, IDH3A, THBS2, MTHFD1, FXYD6, FHDC1, SNTB1, ALX3, KCNQ2, SLC45A4, TRIOBP, ELOVL5, TTF1, ANKK1, LHFPL6, CHD3, EHD3, CHSY3, RASA3, KNDC1, PROM1, AGPAT5, CACNA1S, CLIP1, SOD3, LCMT1, JHY, MAP3K5, SEZ6L, TACC1, MANEAL, ZFAND3, PRDM16, KCNA4, CLMN, BMERB1, MMP16, SLC1A2, TTC21A, ODF2, SPI1, SYNE2, PPARG, ZNF438, ERICH1, ZNF827, HIP1, SLC22A8, PDE6A, ANKRD11, MSRA, WNK2, LDLRAD3, KLHL22, FHOD3, MYO15A, CCAR2, TWIST2, PHF12, EXT2, JMY, EXOC6B, MAPRE2, ADAR, CFAP57, RIN3, INPP5A, CABLES2, TTYH2, ARHGEF10L, BCL2, TNR, PIK3R1, MTUS2, PRDX1, ACER3, SIRAL2, RAB11FIP3, TNC, NRXN2, XDH, CNNM3, CDH4, SNAPC2, HDAC5, ACIN1, REV1, TNRC6C, SLC9A5, FMO2, HPCAL1, PPP3CA, CNNM2, TUBGCP3, PUDP, PEPD, TMEM232, B3GAT2, THRSP
